Paper: PMC10631856
Gene lists read by software from the paper's tables and supplementary files (Rummagene). Names were converted to human gene symbols, whatever the organism studied; row order is not kept.

Column: 10-1055-s-0043-1770348.nxml--Unnamed_0
Genes (7): SBF2, MPZ, GDAP1, GJB1, MFN2, NEFL, SH3TC2
